Gene lists read by software from the paper's tables and supplementary files (Rummagene). Names were converted to human gene symbols, whatever the organism studied; row order is not kept.

Genes (14): RNF5, UBE2G2, FBXO6, BCAP31, TMUB2, RCN3, OS9, AUP1, SGTA, USP19, UBXN6, BAG6, TMEM259, STUB1
Column: v1.xml-Table_2-Gene_symbol

Genes (13): UGGT1, USP25, YOD1, CCDC47, PSMC6, CANX, DNAJB14, ECPAS, USP14, STT3B, TRIM13, UBQLN1, RNF139
Column: v1.xml-Table_3-Gene_symbol

Genes (10): ATP6V0D1, RRP9, EEF2, ARFGAP1, ZBTB17, CXXC1, EXOSC5, EIF4EBP1, EDC4, PREB
Column: v1.xml-Table_4-Gene_symbol

Genes (17): EXOSC9, NPM1, PAIP1, DCP2, MTREX, CNOT2, YWHAZ, XPOT, MTHFD2, CNOT6, NABP1, SLC30A5, ERO1A, SPCS3, KIF5B, NFYB, FKBP14
Column: v1.xml-Table_5-Gene_symbol

Paper: PMC12353061
